Paper: PMC9464166
Gene lists read by software from the paper's tables and supplementary files (Rummagene). Names were converted to human gene symbols, whatever the organism studied; row order is not kept.

Column: 394_2022_2922_MOESM1_ESM.docx-1-GENE_SYMBOL_1; 394_2022_2922_MOESM1_ESM.docx-1-INVOLVED_IN
Caption: Supplementary file1 (DOCX 44 kb)
Genes (10): C3, CCL2, CRP, IL1B, IL1R1, IL6, MMP9, NFKB1, TLR4, TNF
